Paper: PMC5339898
Source: Rummagene, which extracts columns of genes from supplementary tables. Genes are given as human symbols even where the study used another organism, and not in the table's order.

Column: srep43512.nxml--Gene_name
Caption: From the collected fractions we were able to identify 13 proteins involved in nociception (**Table 5**)  Proteins potentially involved in regulation of nociception pathwaysKNG1NCF2CALML5PKIARIMS1PRKXPRKD1IRS1GFRA1NTF3KCNC1CCL14
Genes (12): PRKX, CCL14, PRKD1, KCNC1, NTF3, PKIA, CALML5, GFRA1, NCF2, KNG1, IRS1, RIMS1
